Source: Rummagene, which extracts columns of genes from supplementary tables. Genes are given as human symbols even where the study used another organism, and not in the table's order.

Genes (10): F10, F5, F2, F7, F12, ATP5PF, F8, F11, F9, F3
Column: SC-017-D5SC04927J-s001.xlsx-PSMs-File_ID

Paper: PMC12622358
